Paper: PMC10097658
Gene lists read by software from the paper's tables and supplementary files (Rummagene). Names were converted to human gene symbols, whatever the organism studied; row order is not kept.

Column: 41467_2023_37632_MOESM3_ESM.xlsx-bonafide_lysosomal_protein_list-Gene_Symbol; 41467_2023_37632_MOESM7_ESM.xlsx-Suppl_Table_2-Unnamed_0
Caption: lysosomal GCase on the molecular architecture of lysosomes. Since treatment of GBA−/− cells with **1**  Supplementary Data 1
Genes (140): ABCB6, ABCD4, ACP2, ACP5, AGA, AKT1S1, ARL8A, ARL8B, ARSA, ARSB, ARSK, ASAH1, ATP6AP1, ATP6V0A1, ATP6V0C, ATP6V0D1, ATP6V1A, ATP6V1B2, ATP6V1C1, ATP6V1D, ATP6V1E1, ATP6V1F, ATP6V1G1, ATP6V1H, ATRAID, BAX, BLOC1S1, BLOC1S2, BORCS5, BORCS6, BORCS7, BORCS8, CD63, CD68, CLCN7, CLN3, CLN5, CPQ, CPVL, CREG1, CTBS, CTSA, CTSB, CTSC, CTSD, CTSH, CTSL, DNASE2, DPP7, ENTPD4, EPDR1, FUCA1, FYCO1, GAA, GALNS, GBA1, GGH, GLA, GLB1, GLMP, GM2A, GNS, GPR137B, GUSB, HEXA, HEXB, HGSNAT, HPSE, IDS, IDUA, IFI30, KXD1, LAMP1, LAMP2, LAMTOR1, LAMTOR2, LAMTOR3, LAMTOR4, LAMTOR5, LAPTM4A, LAPTM4B, LGALS3, LGALS8, LGMN, LIPA, LITAF, LMBRD1, MAN2B1, MAN2B2, MANBA, MCOLN1, MFSD1, MLST8, MTOR, NAGA, NAGLU, NCSTN, NEU1, NPC1, NPC2, OSTM1, PCYOX1, PIP4P1, PIP4P2, PLA2G15, PLBD2, PLD3, PPT1, PPT2, PRCP, PSAP, PTTG1IP, RHEB, RNASET2, RPTOR, RRAGA, RRAGC, SCARB2, SCPEP1, SGSH, SIAE, SIDT2, SLC17A5, SLC26A11, SLC35F6, SLC37A3, SLC38A12, SLC38A7, SLC38A9, SLC49A4, SMPD1, SNAPIN, SPPL2A, TMEM192, TMEM9, TPCN2, TPP1, TTYH2, TTYH3, VMA21
